Gene lists read by software from the paper's tables and supplementary files (Rummagene). Names were converted to human gene symbols, whatever the organism studied; row order is not kept.

Genes (9): BTN2A2 CD274 CD276 CD80 CEACAM5 IDO1 NECTIN2 PVR VTCN1
Column: 12885_2022_Article_10397.nxml--A
Caption: As heterogeneity also exists in cancer stem cells [3**1**]  Mutual exclusivity analysis of the inhibitory immune checkpoints in pancreatic cancerBTNL2PDCD1LG2FGL1BTNL9CD86AXLCD80IDO2PVR

Genes (9): AXL BTNL2 BTNL9 CD80 CD86 FGL1 IDO2 PDCD1LG2 PVR
Column: 12885_2022_Article_10397.nxml--B
Caption: As heterogeneity also exists in cancer stem cells [3**1**]  Mutual exclusivity analysis of the inhibitory immune checkpoints in pancreatic cancerBTNL2PDCD1LG2FGL1BTNL9CD86AXLCD80IDO2PVR

Paper: PMC9733357
